Paper: PMC4677099
Source: Rummagene, which extracts columns of genes from supplementary tables. Genes are given as human symbols even where the study used another organism, and not in the table's order.

Column: Table_1.DOCX-0-Gene
Caption: Click here for additional data file
Genes (15): STAT1, TLR2, TLR6, IL6, CXCL10, IL22, IRF7, TLR3, TLR1, IRF1, TRAF3, PTX3, IRF9, TLR10, TLR4
